Paper: PMC8718978 (part 2 of 4)
Gene lists read by software from the paper's tables and supplementary files (Rummagene). Names were converted to human gene symbols, whatever the organism studied; row order is not kept.

Column: mmc4.xlsx-significantly_regulated_site-Gene_names
Caption: Table S3: Phosphoproteomic data-H9, related toFigure 2
Genes (1140): AAAS AAK1 AATF ABCF1 ABI1 ABLIM1 ACACA ACIN1 ACSS2 ADAM17 ADAR ADD1 ADD2 ADD3 ADNP ADSL AEBP2 AFAP1 AFDN AFF4 AHCTF1 AIF1L AKAP1 AKAP11 AKAP12 AKAP13 AKAP17A AKAP8 AKT1S1 ALG3 ALKBH5 ALPL AMOT ANAPC1 ANKIB1 ANKRD11 ANKRD17 ANKS1A ANLN ANP32B AP3B1 AP3D1 API5 APTX ARFGEF2 ARFIP2 ARHGAP1 ARHGAP12 ARHGAP17 ARHGAP35 ARHGAP39 ARHGAP5 ARHGEF11 ARHGEF16 ARHGEF2 ARID1A ARID3A ARVCF ASH2L ASMTL ASXL2 ATF7IP ATG4B ATN1 ATP11C ATP2A2 ATP6V0A2 ATRX ATXN2L BAG4 BAHD1 BAIAP2 BARD1 BASP1 BAZ1A BAZ1B BAZ2A BBX BCKDHA BCL2L12 BCL7B BCL7C BCL9 BCL9L BCLAF1 BCLAF3 BICRA BIRC6 BMS1 BOD1L1 BPTF BRAF BRCA1 BRD1 BRD2 BRD3 BRD4 BRD7 BRD8 BRD9 BRIP1 BRPF3 BUB1 BUB1B BUD13 BYSL C12orf43 C1orf226 C1orf35 C1orf52 C6orf132 C9orf78 CAAP1 CACHD1 CAD CALD1 CAMSAP2 CANX CAP1 CARHSP1 CARMIL1 CASC3 CAST CBS CBX1 CBX3 CCDC137 CCDC14 CCDC6 CCDC61 CCDC73 CCDC8 CCDC86 CCDC9 CCNK CCNL1 CCNL2 CCNT2 CCNY CCNYL1 CD276 CD2AP CD2BP2 CDC20 CDC37 CDC42EP4 CDC5L CDC6 CDCA2 CDCA5 CDCA7L CDCA8 CDK12 CDK7 CDS2 CECR2 CENPA CENPB CENPC CENPE CENPF CEP170 CEP170B CEP43 CERS2 CERS4 CGN CGNL1 CHAF1A CHAF1B CHAMP1 CHCHD3 CHD1 CHD2 CHD4 CHD7 CHERP CHMP2B CHTOP CIT CKAP4 CLASP1 CLASP2 CLASRP CLDN6 CLIP2 CLK1 CLK2 CLK3 CLK4 CLN3 CLNS1A CNKSR2 CNOT12 COBL COIL COPA COPB2 CPSF4 CPSF7 CREBBP CSTF3 CTDP1 CTNNA1 CTNNB1 CTNNBL1 CTPS1 CTR9 CTTN CTTNBP2 CUL4B CWC22 CWF19L2 CXADR DBF4 DBN1 DCLK1 DDX10 DDX18 DDX20 DDX21 DDX23 DDX24 DDX27 DDX41 DDX42 DDX46 DDX50 DDX51 DDX54 DDX55 DEK DENR DFFA DGCR8 DHCR7 DHX29 DHX57 DIDO1 DKC1 DMAP1 DNAJB6 DNAJC17 DNAJC2 DNAJC5 DNM1L DNMT1 DNMT3A DNMT3B DNTTIP2 DOT1L DPF2 DPM1 DPPA4 DPYSL2 DPYSL3 DSG2 DSN1 DTD1 DUSP16 DUSP9 DUT DYNC1LI1 EAF1 ECT2 EDC3 EDC4 EEF1D EEF2 EEF2K EHMT2 EI24 EIF2A EIF2S2 EIF3G EIF4B EIF4EBP1 EIF4EBP2 EIF4ENIF1 EIF4G3 EIF5B ELAC2 ELAVL1 ELOA EMD ENSA ENTREP3 EP400 EPB41 EPB41L2 EPB41L3 EPN1 EPN2 EPPK1 EPRS1 EPS15L1 ERBB2 ERCC6L ERICH1 ESF1 ESS2 ESYT2 ETV6 EVL EXOC1 EXOC2 EXOSC9 EZH2 FAF1 FAF2 FAM110A FAM117A FAM193A FAM47E FAM53C FAM76B FARP1 FASN FGD6 FHOD1 FIP1L1 FKBP15 FLCN FLII FLNA FMNL2 FNBP1 FNBP1L FNBP4 FNDC3B FOXK2 FTH1 FXR1 FXR2 FYRD1 FYTTD1 G3BP2 GARRE1 GATAD2A GFPT1 GINS4 GJA1 GMPS GOLGA4 GOLGA5 GPATCH4 GPATCH8 GPM6B GPS1 GPX4 GRB10 GRIP1 GRIPAP1 GRSF1 GTF2F1 GTF2F2 GTF2I GTF3C2 GTF3C3 GTSE1 GUCY1A1 H1-10 H1-2 H1-3 H1-4 H1-5 H2AX HABP4 HCFC1 HDAC2 HDGF HDGFL2 HDLBP HELLS HEXIM2 HIC2 HIRIP3 HJURP HMG20A HMGA1 HMGA2 HMGCR HMGCS1 HMGN3 HMGXB4 HNRNPA3 HNRNPL HNRNPU HP1BP3 HSF1 HSPD1 HSPH1 HTATSF1 HUWE1 IBTK ICE1 IGF2BP1 IGF2BP2 IGF2BP3 IGF2R IL33 ILF3 ILRUN INCENP INTS13 INTS3 IQSEC2 IRF2BP1 IRF2BP2 IRF2BPL ISCU ITSN1 IWS1 JADE1 JARID2 JMJD1C JPT1 KAT7 KATNA1 KCNT2 KCTD3 KDM1A KDM2A KDM2B KDM5A KHDRBS1 KHSRP KIAA1143 KIAA1671 KIF11 KIF18B KIF1A KIF1C KIF21A KIF4A KLC1 KLC2 KLF3 KMT2A KMT2B KMT2D KNOP1 KPNA2 KPNA3 KPNA4 KPNA5 KRI1 KRR1 KTN1 L1TD1 L3MBTL2 LAMTOR1 LARP1 LARP4 LARP4B LARP7 LAS1L LBR LEMD3 LENG8 LEO1 LEPR LIG1 LIG3 LIMA1 LIN28A LIN28B LLGL2 LMNA LMNB1 LMNB2 LMO7 LRBA LRP4 LRRC47 LRRFIP2 LRWD1 LSM12 LSM14A LSR LUC7L LUC7L2 LUZP1 LYN MACF1 MACO1 MAP1A MAP1B MAP1S MAP3K1 MAP4 MAP7 MAPK14 MAPK1IP1L MAPK6 MARCKS MARCKSL1 MARVELD2 MAST2 MAVS MAX MBD3 MBIP MCM2 MCRS1 MDC1 MECP2 MED1 MED24 MEPCE MEX3C MFAP1 MGA MIA2 MIA3 MINK1 MKI67 MLF2 MLLT1 MON2 MORC2 MPHOSPH10 MPHOSPH8 MPZL1 MRPL1 MRPS16 MSI1 MSL3 MTA1 MTA2 MTDH MTFR1L MTMR3 MVD MYBBP1A MYEF2 MYH10 MYO18A MYO1C MYSM1 NAA30 NAF1 NAP1L4 NASP NAT10 NAV1 NCAPG NCAPH2 NCBP1 NCBP3 NCOA5 NCOR1 NCOR2 NDC1 NDE1 NEDD4L NEK1 NEK9 NELFB NEO1 NES NEXN NF1 NFRKB NGRN NHERF1 NHS NHSL3 NIFK NIPBL NKAP NMD3 NOB1 NOC2L NOLC1 NOM1 NONO NOP14 NOP2 NOP56 NOP58 NOPCHAP1 NPDC1 NPM1 NPM3 NPY1R NRBP1 NRDC NSD1 NSD2 NSD3 NSFL1C NSUN2 NUCB1 NUCKS1 NUCLEOLIN NUFIP2 NUMB NUMBL NUP107 NUP153 NUP155 NUP160 NUP188 NUP214 NUP35 NUP88 NUP93 NUP98 OBI1 OCIAD1 OCLN OFD1 OSBP OSBPL11 OSBPL1A OTUD4 PA2G4 PABIR1 PACSIN3 PAGR1 PAICS PAK1 PAK1IP1 PAK2 PAK4 PALB2 PALM3 PAPOLA PAPOLG PARD3 PARG PARN PARP1 PARVA PATJ PATL1 PAXX PBDC1 PBRM1 PBXIP1 PCBP1 PCBP2 PCDH1 PCF11 PCGF6 PCM1 PCYT1A PCYT1B PDCD4 PDCL PDE5A PDIA6 PDS5B PDZD8 PEA15 PEAK1 PELP1 PEX1 PGAM1 PGM1 PGRMC1 PGRMC2 PHF12 PHF20 PHF3 PHF6 PHF8 PHIP PI4K2A PI4KB PIAS1 PIK3C2A PIMREG PKN1 PKN2 PKP2 PKP4 PLCB3 PLCH1 PLEC PLEKHA5 PLEKHA7 PLEKHO2 PML PNISR PNKP PNN POGZ POLA1 POLD3 POLR1D POLR1G POLR2A POP1 PPFIA1 PPHLN1 PPIG PPIL4 PPP1R10 PPP1R12A PPP1R7 PPP4R2 PRCC PRDM14 PRKAR2A PRKAR2B PRKCI PRKD2 PRKRA PROSER1 PROSER2 PRP4K PRPF3 PRPF38A PRPF38B PRPF40A PRPF40B PRPSAP2 PRR12 PRRC2A PRRC2B PRRC2C PSEN1 PSIP1 PSMF1 PSMG1 PSPC1 PSRC1 PTBP2 PTDSS1 PTDSS2 PTPN12 PTPN13 PTPN14 PTPN2 PTPRU PTPRZ1 PUM2 PURB PUS1 PWWP2A PXN PYGO2 QSER1 RAB12 RAB1A RABGAP1 RABGGTB RABL6 RAD18 RAD23B RAD51AP1 RALBP1 RALGAPA1 RALY RAMAC RANBP2 RANBP3 RANGAP1 RAPGEF1 RAPGEF6 RAVER1 RB1 RB1CC1 RBBP5 RBBP6 RBM12B RBM14 RBM15 RBM15B RBM17 RBM25 RBM26 RBM27 RBM33 RBM34 RBM4 RBM5 RBM6 RBMX RBMX2 RBMXL1 RBPJ RCC1 RCOR1 RCOR2 REEP4 REPS1 RERE RESF1 REST RETREG2 RETREG3 REXO4 RFC1 RICTOR RIF1 RIOK1 RIOK2 RNF20 RNPC3 RPL14 RPL18A RPL23A RPL30 RPL4 RPLP2 RPP38 RPRD1B RPRD2 RPS17 RPS27 RPS3 RPS3A RPS6 RPTOR RPUSD2 RRAS2 RRBP1 RREB1 RRP15 RRP1B RRP36 RSF1 RSL1D1 RSRC1 RSRC2 RTKN RTN4 RYBP SACK1D SACK1F SACK1G SACK1H SAFB SAFB2 SALL2 SALL3 SALL4 SAMD1 SAMHD1 SAP130 SAP30 SAP30BP SART1 SART3 SASH1 SCAF8 SCAMP3 SCML2 SCRIB SDAD1 SDE2 SEC16A SEC61B SEMA4B SEMA6A SERBP1 SERINC1 SET SETD2 SETDB1 SETX SF1 SF3B1 SFSWAP SGO1 SGPP1 SH2D5 SH3BP1 SH3BP5L SH3GL1 SHROOM2 SIN3A SIPA1L1 SIPA1L2 SIRT1 SIRT6 SKA3 SKP2 SLC12A4 SLC12A7 SLC16A1 SLC1A5 SLC25A11 SLC29A1 SLC35A5 SLC35H1 SLC38A1 SLC39A10 SLC39A7 SLC4A1AP SLC4A2 SLC4A7 SLC4A9 SLC9A1 SLCO4C1 SLK SLTM SLU7 SLX4 SLX4IP SMAD2 SMARCA1 SMARCA4 SMARCA5 SMARCAD1 SMARCC1 SMARCC2 SMARCD2 SMC3 SMC4 SNAP23 SNIP1 SNN SNRNP200 SNTB1 SNTB2 SNW1 SNX24 SON SORBS1 SORBS3 SORT1 SOX2 SP110 SP3 SPAG9 SPEN SPINDOC SPTBN1 SQSTM1 SRA1 SRCAP SRF SRFBP1 SRRM1 SRRM2 SRRT SRSF1 SRSF10 SRSF7 SRSF9 SSB SSRP1 STK10 STK11IP STMN1 STOML2 STRIP1 STRN3 STT3B STUB1 STX1B STX7 SUDS3 SUMO1 SURF6 SUV39H1 SUV39H2 SYAP1 SYMPK SYN1 SZRD1 TACC2 TACC3 TAF12 TALDO1 TAOK1 TASOR2 TBC1D10B TBC1D19 TCEA1 TCEAL4 TCF12 TCF20 TCF3 TCF7L1 TCOF1 TERF1 TERF2 TERF2IP TFAM TFAP4 TFDP1 TFE3 TFIP11 TFPT TGOLN2 THOC1 THOC2 THRAP3 TIAM1 TICRR TIMELESS TJAP1 TJP1 TJP2 TJP3 TK1 TLE3 TMEM115 TMEM201 TMEM245 TMF1 TMPO TOE1 TOMM20 TOMM34 TOMM70 TOP1 TOP2A TOP2B TOPORS TOR1AIP1 TOX4 TP53BP1 TP53BP2 TP53I11 TPR TRA2B TRAF4 TRAFD1 TRIM2 TRIM24 TRIM28 TRIM71 TRIOBP TRIP10 TRIP12 TRIT1 TTF1 TXLNA TXLNG U2AF2 U2SURP UBAP2L UBE2O UBL7 UBR4 UBR5 UBTF UFL1 UHRF2 ULK1 UNG UPF3B USP10 USP15 USP24 USP32 USP36 USP39 USP42 USP8 UTF1 UTP14A UTP18 UTP20 UTP3 VAMP4 VASH2 VCPIP1 VDAC1 VDAC2 VIRMA VPS4B VRTN WAC WAPL WDHD1 WDR26 WDR33 WDR43 WDR44 WDR62 WDR74 WDR75 WDR77 WIZ WNK1 WRN WWP2 XPC XPO4 XRCC1 XRN2 YAP1 YBX1 YEATS2 YJU2 YRDC YTHDC1 YTHDF2 YY1 ZBED6 ZC3H11A ZC3H13 ZC3H14 ZC3H15 ZC3H18 ZC3H3 ZC3H4 ZC3HAV1 ZC3HC1 ZCCHC8 ZCRB1 ZDHHC5 ZFC3H1 ZFR ZFYVE19 ZMYM3 ZMYM4 ZMYND8 ZNF217 ZNF219 ZNF316 ZNF318 ZNF326 ZNF423 ZNF518A ZNF532 ZNF579 ZNF592 ZNF608 ZNF609 ZNF638 ZNF639 ZNF646 ZNF652 ZNF687 ZNF696 ZNF830 ZNHIT3 ZNRF2 ZRANB2 ZRSR2 ZSCAN10 ZYX

Column: mmc4.xlsx-site_only_in_naive_or_primed-Gene_names
Caption: Table S3: Phosphoproteomic data-H9, related toFigure 2
Genes (754): ABCA1 ABI1 ABLIM1 ADCY2 ADGB ADNP AEBP2 AFDN AFF4 AHCTF1 AHCYL1 AIFM1 AKAP12 AKAP13 AKAP17A AKAP8 AKT1S1 ALG5 ALS2 AMOT AMPD2 ANK3 ANKLE2 ANKRD11 ANKRD17 ANKRD26 ANLN ANTXR1 AP3D1 APP ARFGEF1 ARFIP1 ARHGAP12 ARHGAP21 ARHGAP23 ARHGAP39 ARHGEF1 ARHGEF16 ARHGEF19 ARHGEF38 ARHGEF7 ARID1B ARID4B ARL6IP4 ARMC10 ARVCF ASMTL ASPSCR1 ATAD1 ATAD2 ATAD2B ATG9A ATRX ATXN2L AXIN1 BACH1 BARD1 BCAR1 BCL11A BCLAF1 BCLAF3 BEND3 BIN1 BLZF1 BNIP2 BNIP3 BOD1L1 BPTF BRAF BRCA1 BRD1 BRD8 BRWD1 BUB1B BUD13 C17orf75 C19orf47 C1orf116 C1orf198 C22orf15 C2CD3 CACTIN CADM4 CAMK2D CAMSAP1 CAMSAP2 CAP1 CASC3 CASK CASP8AP2 CBFA2T2 CC2D1A CCAR1 CCAR2 CCDC167 CCDC177 CCDC86 CCM2 CCNL1 CCNL2 CCT4 CCT8 CD2AP CDC16 CDC40 CDC42EP1 CDC42EP4 CDCA2 CDCA3 CDCA7L CDK12 CDKL3 CDKL5 CECR2 CELF1 CENPC CENPT CEP170 CETN2 CGN CHAF1A CHAF1B CHAMP1 CHD2 CHD4 CHGA CHPF2 CLASP1 CLASRP CLCC1 CLDN6 CLK1 CLK2 CLK3 CLPX CLSPN CLTA CMIP CNNM3 CNOT12 COBL COG3 COPS3 CPSF7 CRAMP1 CSNK1D CSPP1 CTNNA2 CTNND2 CTR9 CTTN CUL4B CWC22 DAB2IP DAP DBN1 DCP1B DCPS DDB2 DDX21 DDX23 DDX41 DDX5 DENND4A DHX8 DIP2B DLG1 DLG5 DNAH11 DNAJC1 DNTTIP2 DOCK1 DOCK4 DOCK7 DOCK9 DOT1L DPF2 DPM1 DPYSL2 DPYSL3 DSG2 DST DTD1 DTL DTNB DYNC1LI2 DYNC2I1 EDC3 EDC4 EEF2K EEPD1 EFR3A EHBP1 EIF3E EIF3G EIF4A1 EIF4B EIF4EBP1 EIF4G3 EIF5B ELAC2 ELFN1 ENAH ENPP1 ENSA EP300 EPB41 EPB41L1 EPHA1 EPHA2 EPN1 EPRS1 ERBB2 ERBIN ERC1 ERCC6L ERRFI1 ESF1 ESYT2 EXOSC5 F11R FAM117B FAM169A FAM53B FAM53C FAM76B FAM91A1 FANCD2 FANCI FANCM FASTKD3 FAT3 FBXW11 FGD5 FGD6 FLYWCH2 FOXD3 FOXK2 FUS GALNT7 GAPVD1 GARIN6 GATAD2A GATAD2B GCC2 GCFC2 GFPT2 GIGYF1 GJA1 GLCCI1 GLI3 GON4L GPATCH1 GPC4 GPM6A GPRIN1 GPSM1 GRAMD1A GRHL2 GRSF1 GSE1 GTF2F1 GTF3C4 GTPBP1 GTSE1 H1-1 HAPSTR1 HARS2 HAT1 HCFC1 HDGFL2 HECTD1 HEXIM2 HIC2 HIRIP3 HMGA1 HMGCR HMGCS1 HMGN3 HMOX1 HNRNPC HS6ST1 HTATSF1 HUWE1 ICE1 IMPDH2 INCENP INTS12 INTS3 IQGAP2 IQSEC1 IRF2BP1 IRS2 ISY1 ITSN2 IWS1 JMJD1C JMY KANSL3 KAT7 KBTBD11 KCNJ3 KDM1B KDM2B KDM5A KIAA1549 KIAA1671 KIF18B KIF20A KIF23 KIF26A KIF2C KIF4A KIZ KLC3 KLHDC7A KMT2A KMT2B KMT2D KNOP1 KPNA6 KSR1 L1CAM L1TD1 LARP1 LARP4B LATS1 LBR LCOR LEO1 LIMD2 LMNA LMNB1 LMO7 LPIN2 LRP1 LRRFIP1 LRWD1 LUC7L3 LYAR LYN MACF1 MACIR MACROH2A1 MAF1 MAGED2 MAGI1 MAN1C1 MAN2A1 MAP1A MAP1S MAP2 MAP7 MAPKAP1 MAPT MARCKSL1 MARK3 MBD1 MCM3 MCM4 MDC1 MECP2 MED1 MED26 MEN1 MEPCE MESD METTL16 MEX3A MGA MGMT MICAL3 MIS18BP1 MKI67 MPDZ MPHOSPH8 MSANTD2 MTCL1 MTDH MTFR1 MTOR MYBBP1A MYCBP2 MYH10 MYO5A MZT2B NAA10 NAP1L1 NASP NAV1 NCAPG NCBP1 NCOR2 NDRG3 NEFH NES NEXN NFATC2 NFATC2IP NFRKB NGDN NHERF1 NHS NHSL1 NIPBL NMT2 NOC2L NOLC1 NOP14 NOTCH3 NPM1 NRBP1 NSD2 NSMCE3 NTHL1 NUCLEOLIN NUDCD2 NUDT5 NUFIP1 NUFIP2 NUP153 NUP88 NUP93 OGFR OSBPL9 OXSR1 PABIR1 PABPN1 PACS1 PACSIN3 PALLD PALM PAN3 PANK2 PAPOLA PAPOLG PARG PARVA PATJ PCDH7 PCF11 PCLAF PCM1 PCSK9 PCYT1A PDS5B PELP1 PFAS PGM2L1 PGM3 PHACTR2 PHACTR4 PHF14 PHF20 PHF3 PIK3C2A PJA1 PLB1 PLCB3 PLCH1 PLEC PLEKHA5 PLEKHA6 PLEKHA7 PLEKHF1 PLEKHG3 PLEKHO2 PNISR PNN POLA1 POLE4 POLR1F POLR2A POLR3G PPFIBP1 PPIG PPM1H PPP1R10 PPP1R12A PPP1R1B PPP1R7 PRCC PRKAA1 PRKAB1 PRKAB2 PRKCQ PRKD2 PRKDC PRMT6 PRP4K PRPF38B PRPF6 PRR11 PRR12 PRR36 PRRC2A PRRC2C PRRT2 PSIP1 PSMD1 PTDSS1 PTPN13 PTPRZ1 PURB RAB11FIP1 RAB8A RABL6 RAF1 RALA RALBP1 RALY RANBP1 RANBP2 RASAL2 RBBP6 RBM14 RBM15 RBM15B RBM27 RBM34 RBMX RBMXL1 REC8 RELCH REPS1 RERE RESF1 REXO4 RIF1 RNF5 RNMT RNPEP RPGR RPL13 RPL29 RPL34 RPP30 RPRD2 RPS28 RPS6 RRBP1 RREB1 RRP12 RRP8 RSBN1 RSRC2 RTN3 RUNDC1 SAC3D1 SACK1B SACK1D SACK1F SACK1H SAFB SCAMP2 SCAP SCARF2 SCFD1 SCRIB SEC16A SELENON SEMA6A SENP6 SET SETD2 SF3B1 SF3B2 SFSWAP SGO2 SGTA SH3PXD2A SHANK2 SHANK3 SHROOM2 SHROOM3 SIPA1L1 SLC16A2 SLC20A1 SLC2A1 SLC35A5 SLC3A2 SLC45A4 SLC4A7 SLC7A3 SLC7A5 SLIRP SMARCA2 SMARCA4 SMARCAD1 SMC4 SMC5 SMG6 SMG8 SNAP23 SNAP91 SNAPC4 SNIP1 SON SORBS2 SORBS3 SOX15 SOX3 SPAG9 SPDL1 SPEN SPG21 SPINDOC SPRY4 SPTBN2 SRPK1 SRRM1 SRRM2 SRSF1 SRSF10 SRSF7 SSH3 STARD3NL STAT3 STK11 STX12 SUDS3 SUPT16H SUPT6H SURF6 SVIL SYMPK SYN2 TACC2 TACC3 TAF1C TAF6 TARBP2 TBC1D10B TBC1D4 TBC1D5 TCF20 TCOF1 TERF1 TET1 TFIP11 TGOLN2 THEMIS2 THOC2 THRAP3 TICRR TIMELESS TIMM8A TJP3 TLE4 TMEM151B TMEM201 TMEM214 TMPO TMSB4X TNIK TNK1 TOB2 TOMM70 TONSL TOP2B TOPBP1 TOPORS TP53 TP53BP1 TPRN TRAFD1 TRIM2 TRIM24 TRIM25 TRIM33 TRIP10 TRIP12 TRMT44 TRPC6 TSC2 TSLIG2 TTC33 TTC7A TTC7B TTK UBE2C UBE2E2 UBE2J1 UBE2O UBE4B UBN2 UCK2 UFL1 ULK1 UNC45A USP14 USP20 USP24 USP32 USP34 USP39 USP42 UTF1 UTP3 VAMP3 VAPB VGLL4 VPS4A WAC WDCP WDR48 WDR74 WDR87 WEE1 WFS1 WNK1 WNK2 WRNIP1 WWC3 XPNPEP1 XPO6 YJU2B YRDC YTHDC1 YTHDC2 ZBED4 ZC3H13 ZC3H15 ZC3H18 ZC3H4 ZC3HC1 ZCCHC17 ZCCHC8 ZDHHC18 ZDHHC20 ZDHHC5 ZFAND3 ZFC3H1 ZMYM4 ZNF217 ZNF318 ZNF362 ZNF423 ZNF428 ZNF512B ZNF516 ZNF521 ZNF532 ZNF592 ZNF608 ZNF609 ZNF618 ZNF622 ZNF629 ZNF687 ZNF708 ZRSR2 ZSCAN10 ZSWIM8

Column: mmc5.xlsx-Proteome-Proteome
Caption: Table S4: RNA processing and translation analysis, related toFigure 5
Genes (24): DKC1 EIF4A2 GNL3 ISY1 MAGOH NOL6 NUP160 NUP35 NUP37 NUP85 PYM1 RBM22 RPP30 SNRNP200 SRSF10 TBL3 TCOF1 THOC2 THOC6 TPR U2SURP UTP14A UTP6 WDR75

Column: mmc5.xlsx-Phosphoproteome-Phosphoproteome
Caption: Table S4: RNA processing and translation analysis, related toFigure 5
Genes (16): EIF4B EIF4EBP1 EIF4G3 HNRNPM NUP188 PRPF38A RANBP2 RBM25 RBMX SF3B2 SNRNP200 SRSF10 SRSF7 TPR TRA2B U2SURP

Column: mmc5.xlsx-Phosphoproteome-Unnamed_3
Caption: Table S4: RNA processing and translation analysis, related toFigure 5
Genes (15): ATM CAMK2A CDK1 CLK2 FBXW7 HIPK2 MAPK1 MAPK13 MAPK3 NEK2 PAK1 PAK2 PIN1 PRKCA PRKCB

Column: mmc5.xlsx-Acetylome-Acetylome
Caption: Table S4: RNA processing and translation analysis, related toFigure 5
Genes (129): AK6 BMS1 CYFIP1 DDX39B DDX46 DDX5 DHX15 DKC1 EEF1A1 EFTUD2 EIF1 EIF2B5 EIF2S2 EIF2S3 EIF3B EIF3D EIF3G EIF3H EIF3I EIF4A1 EIF4B EIF4EBP1 EIF4G2 ELAC2 EMG1 GEMIN5 GNL3 HNRNPA1 HNRNPA3 HNRNPC HNRNPM HNRNPU HSPA8 KPNB1 MAGOH MRPL12 MRPS12 MRPS2 MRPS7 MRPS9 NAT10 NCBP1 NOP10 NOP58 NUP153 NUP160 NUP188 NUP205 NUP88 NUP98 PABPC1 PABPC4 PHAX PRPF31 PRPF8 RAN RANBP2 RBMX REXO2 RPL10 RPL10A RPL11 RPL13A RPL17 RPL18 RPL19 RPL23A RPL26 RPL27 RPL27A RPL28 RPL3 RPL32 RPL34 RPL35 RPL36AL RPL37 RPL38 RPL3L RPL4 RPL5 RPL7A RPLP0 RPS16 RPS17 RPS19 RPS2 RPS21 RPS25 RPS3A RPS4X RPS6 RPS8 RPS9 RPSA SEH1L SF3A1 SF3A2 SF3A3 SF3B2 SF3B3 SF3B5 SF3B6 SNRNP200 SNRNP70 SNRPC SNRPD1 SNRPD2 SRRM1 SRSF1 SRSF3 SRSF7 SRSF9 STRAP THOC3 THOC6 THOC7 U2AF2 U2SURP UBE2I UTP15 WDR3 WDR36 WDR43 XPO1 XPO5 XPOT XRN2 ZMAT2

Column: mmc5.xlsx-multi-omics_Integrative_analys-RNA_transport
Caption: Table S4: RNA processing and translation analysis, related toFigure 5
Genes (150): AK6 BMS1 CYFIP1 DDX39B DDX46 DDX5 DHX15 DKC1 EEF1A1 EFTUD2 EIF1 EIF2B5 EIF2S2 EIF2S3 EIF3B EIF3D EIF3G EIF3H EIF3I EIF4A1 EIF4A2 EIF4B EIF4EBP1 EIF4G2 EIF4G3 ELAC2 EMG1 GEMIN5 GNL3 HNRNPA1 HNRNPA3 HNRNPC HNRNPM HNRNPU HSPA8 ISY1 KPNB1 MAGOH MRPL12 MRPS12 MRPS2 MRPS7 MRPS9 NAT10 NCBP1 NOL6 NOP10 NOP58 NUP153 NUP160 NUP188 NUP205 NUP35 NUP37 NUP85 NUP88 NUP98 PABPC1 PABPC4 PHAX PRPF31 PRPF38A PRPF8 RAN RANBP2 RBM22 RBM25 RBMX REXO2 RPL10 RPL10A RPL11 RPL13A RPL15 RPL17 RPL18 RPL19 RPL23A RPL26 RPL26L1 RPL27 RPL27A RPL28 RPL3 RPL32 RPL34 RPL35 RPL36AL RPL37 RPL38 RPL3L RPL4 RPL5 RPL7A RPLP0 RPP30 RPS16 RPS17 RPS19 RPS2 RPS21 RPS25 RPS3A RPS4X RPS6 RPS8 RPS9 RPSA SEH1L SF3A1 SF3A2 SF3A3 SF3B2 SF3B3 SF3B5 SF3B6 SNRNP200 SNRNP70 SNRPC SNRPD1 SNRPD2 SRRM1 SRSF1 SRSF10 SRSF3 SRSF7 SRSF9 STRAP TBL3 TCOF1 THOC2 THOC3 THOC6 TPR TRA2B U2AF2 U2SURP UBE2I UTP14A UTP15 UTP6 WDR3 WDR36 WDR43 WDR75 XPO1 XPO5 XPOT XRN2 ZMAT2

Column: mmc5.xlsx-intergrated_omic_data_for_EIFs-RNA_transport
Caption: Table S4: RNA processing and translation analysis, related toFigure 5
Genes (33): EIF1AX EIF1B EIF2A EIF2AK2 EIF2AK4 EIF2B1 EIF2B2 EIF2B3 EIF2B5 EIF2S1 EIF2S2 EIF3D EIF3E EIF3F EIF3G EIF3H EIF3I EIF3K EIF3L EIF3M EIF4A1 EIF4A2 EIF4A3 EIF4B EIF4E EIF4EBP1 EIF4EBP2 EIF4ENIF1 EIF4G1 EIF4G3 EIF5 EIF5B EIF6
